Source: Rummagene, which extracts columns of genes from supplementary tables. Genes are given as human symbols even where the study used another organism, and not in the table's order.

Genes (53): NOS2 PPARA PPARGC1B EPAS1 ADRB3 NFIA SCNN1A AMPD1 ACSL1 GALNT13 LPL BRINP3 CYP1A2 IGF2BP2 SLC2A4 HIF1A PPRC1 IL10 NOS1 SLIT2 GNB3 ADRB2 COL5A1 TSHR PPARGC1A AKT1 ACTN3 IL6 PPP3CB VEGFA TACR1 AGT MTHFR UCP2 OPRM1 UCP3 ACE IGF1 TNFRSF11B BDKRB2 COL6A1 TNFSF11 PPP3CA LIPC PPARD CREB1 NOS3 TNFRSF11A CREM DMD FTO IGF2 ADRB1
Column: 9742071.f1.xlsx-msokok_rs2-mention
Caption: Table S1. A total of 111 exercise-related single nucleotide polymorphisms (SNP) and 76 exercise-related genes were obtained after analysis by a text mining program  Click here for additional data file

Genes (61): OPRM1 FTO VEGFA TNFRSF11A VDR SLC2A4 IL6 NOS1 CREB1 BDKRB2 CREM COL5A1 ACSL1 NOS3 CNTFR UCP2 PPARD PPP3CB TACR1 LIPC AKT1 PPARGC1A IGF2BP2 IGF1 PPARA SCNN1A AQP1 CYP1A2 ADRB3 IGF1R KCNJ11 AMPD1 AGT ACE LPL GNB3 IGF2 SLIT2 PPRC1 GABPA TNF TSHR TNFSF11 AGTR2 COL6A1 UCP3 HIF1A BRINP3 EPAS1 PPP3CA SLC16A1 IL10 DMD NOS2 GALNT13 NFIA MTHFR ADRB2 ADRB1 ACTN3 PPARGC1B
Column: 9742071.f1.xlsx-msokok_rs2-symbol

Genes (74): LPL VEGFA APOE CREM SCNN1A TNFSF11 CNTFR GALNT13 ADRB1 LGALS3 CALCA TNF BDKRB2 IL10 NFIA COL6A1 PPARGC1A NAT2 AGTR2 PPP3CB ACVR1B ADRB3 CYP1A2 KCNJ11 PPRC1 IGF1R IGF1 FTO AKT1 HFE GABPA EPAS1 CREB1 UCP3 PPP3CA TSHR VDR COL5A1 IL6 ACSL1 NOS2 ADD1 KDR ACTN3 UCP2 IL6R GNB3 SLIT2 PPARD AGT SLC2A4 SOX17 IGF2BP2 LIPC NOS1 PPARGC1B DMD TNFRSF11A AQP1 AGTR1 ACE CRP ADRB2 IGF2 NOS3 SLC16A1 AMPD1 TRHR BRINP3 MTHFR OPRM1 PPARA TACR1 HIF1A
Column: 9742071.f1.xlsx-msokok_rs2-symbol_1; 9742071.f1.xlsx-msokok_rs2-symbol_2

Paper: PMC9402363
